Paper: PMC8871389 (part 1 of 3)
Gene lists read by software from the paper's tables and supplementary files (Rummagene). Names were converted to human gene symbols, whatever the organism studied; row order is not kept.

Column: elife-70726-supp2.xlsx-DE_-_U2OS_ATM_KO_v_WT-Gene_name
Caption: HEK293T cell samples that we used for our MS/MS analysis (Figure 2—figure supplement 1A, **Supplementary file 2**)  RNA-sequencing differential expression analyses
Genes (2091): A4GALT AAGAB AAMP AARD AARSD1 ABCA13 ABCA2 ABCB4 ABCC3 ABCC6 ABCC9 ABCF2 ABCG2 ABHD11 ABL1 ACADS ACAN ACAP2 ACAP3 ACAT2 ACBD4 ACBD5 ACHE ACO1 ACO2 ACOT4 ACOT7 ACSS3 ACTB ACTG1 ACTN4 ADAM10 ADAM15 ADAM19 ADAMTS1 ADAMTS15 ADAMTS16 ADAMTS8 ADCY5 ADCYAP1R1 ADGRA2 ADGRB1 ADGRB2 ADGRL2 ADGRL3 ADGRL4 ADISSP ADM ADSL AFAP1 AGAP1 AGAP3 AGER AGPAT2 AGPAT5 AGT AHCY AIF1L AJM1 AK4 AKAP3 AKR1B1 AKR1C3 ALDH16A1 ALDH1B1 ALDH3B1 ALG2 ALKBH4 ALKBH5 ALPK1 ALPK3 ALS2CL AMIGO1 AMIGO2 AMOT AMOTL1 AMOTL2 AMPH ANGPTL2 ANKH ANKIB1 ANKRA2 ANKRD13A ANKRD13D ANKRD18A ANKRD2 ANKRD26 ANKRD27 ANKRD29 ANKRD34A ANO2 ANOS1 ANP32A ANTKMT ANXA1 ANXA2 ANXA7 AOX1 AP1B1 AP1S1 AP1S3 APBA2 APLP2 APOC1 APOD AQP1 AQP3 AREG ARFGAP3 ARHGAP19 ARHGAP20 ARHGAP28 ARHGAP45 ARHGEF1 ARHGEF10 ARHGEF10L ARHGEF19 ARID3A ARL4C ARL5B ARNT2 ARPC1B ARSA ARSI ARSJ ART5 ARV1 ASB1 ASB7 ASNS ASTN1 ATF7IP2 ATOH8 ATP2B3 ATP5F1C ATP6V0A1 ATP6V0E2 ATP6V1A ATP6V1B2 ATP6V1E1 ATP6V1F ATPSCKMT ATRIP ATRN ATXN10 AUTS2 AVPI1 B3GALT5 B3GAT1 B3GAT2 B3GNT3 B4GALNT3 B4GALT1 BACE2 BAIAP2L1 BASP1 BBLN BBS10 BCL11A BCL11B BCL2L11 BDH1 BDNF BEND7 BEX1 BFSP1 BHLHE40 BICD1 BICDL1 BLVRB BMAL2 BMI1 BMP2 BMP6 BNC2 BNIP3 BNIP3L BOD1 BPHL BPTF BRD1 BRD2 BRD3OS BRI3 BRWD1 BTBD3 BTD BTG3 BTN2A2 BTNL9 BUD23 BYSL C12orf57 C15orf61 C19orf25 C19orf33 C19orf47 C1GALT1C1 C1QTNF12 C1QTNF3 C1S C1orf226 C21orf58 C22orf39 C2CD2 C2orf15 C2orf72 C3orf38 C3orf62 C5orf15 C5orf46 C6orf132 C6orf15 CA2 CA8 CACNB2 CACNB4 CADM3 CADM4 CALD1 CALHM5 CALM2 CALM3 CAMK1 CAMK1D CAMK2D CAMK2N1 CANX CAPG CAPNS1 CAPRIN2 CAPS2 CARD16 CASK CASKIN2 CASP9 CAV1 CAV2 CAVIN2 CAVIN3 CBR1 CBX6 CBY1 CCBE1 CCDC117 CCDC127 CCDC134 CCDC136 CCDC14 CCDC152 CCDC3 CCDC34 CCDC66 CCDC80 CCDC97 CCDC9B CCL2 CCL20 CCN1 CCN2 CCND1 CCND3 CCNG1 CCNG2 CCR1 CCT4 CCT5 CCT8 CD200 CD274 CD40 CD44 CD70 CD96 CDA CDC123 CDC42EP3 CDC42EP4 CDC45 CDH11 CDH12 CDH13 CDH18 CDH23 CDH6 CDHR1 CDK1 CDK17 CDK2AP1 CDK2AP2 CDK5 CDK5RAP3 CDK8 CDK9 CDKN2B CDON CDS1 CDS2 CDV3 CEBPG CECR2 CEMIP2 CENPM CENPV CEP104 CEP250 CEP63 CEP70 CERK CES2 CFAP251 CFAP58 CFAP95 CFAP97 CGGBP1 CHAF1B CHCHD7 CHDH CHEK1 CHGB CHMP1A CHMP1B CHMP5 CHPF2 CHRAC1 CHRM3 CHSY1 CHTF18 CISD3 CKB CKMT1B CLCF1 CLDN1 CLDN15 CLDN4 CLEC2B CLEC7A CLGN CLIC3 CLIC5 CLINT1 CLMB CLN5 CLN8 CLPTM1 CLPTM1L CLSTN2 CLSTN3 CLTC CLTRN CLVS2 CMBL CMKLR2 CMTM7 CNEP1R1 CNFN CNIH3 CNKSR1 CNN1 CNN3 CNOT6 CNTN4 COL11A1 COL16A1 COL17A1 COL18A1 COL1A1 COL22A1 COL26A1 COL27A1 COL3A1 COL4A1 COL4A2 COL4A4 COL5A1 COL5A2 COL6A3 COL8A1 COLEC12 COMMD3 COPS7A COPS8 COPS9 CORO2B CPA4 CPE CPEB4 CPNE1 CPSF4 CPT1A CPVL CRABP2 CRB2 CREBRF CRELD2 CRHR1 CRLS1 CRNKL1 CROT CRPPA CRTAC1 CRYAB CRYBG2 CRYGS CSMD1 CSMD2 CSNK2A1 CSPG4 CSPP1 CSRP2 CSRP3 CSTA CSTF2T CTDP1 CTDSPL CTDSPL2 CTSF CTSH CTSV CUL1 CUX2 CXCL12 CXCL14 CYB5R3 CYBC1 CYP46A1 CYP4F11 CYP7B1 CYREN CYTL1 DAGLB DAP DAPP1 DBN1 DBP DCAF12 DCAF12L1 DCAF8 DCLRE1C DDR2 DDX31 DECR2 DENND2A DEUP1 DGCR6L DGKA DGKE DGKG DHCR24 DHFR2 DHPS DHRS13 DHRS2 DHRS3 DICER1 DIP2A DIPK1B DLST DLX4 DMAC2 DMPK DMRTA1 DMTN DNM1 DNM3 DOC2A DOC2B DOK4 DOLPP1 DOP1B DPH2 DPH7 DPM1 DPP4 DPP7 DPY19L3 DPYSL3 DRC11 DRC8 DRG1 DSE DSP DSTN DTD1 DTWD2 DTX3L DTYMK DUS4L DUSP3 DUSP6 DVL1 DYNC1I1 DYNC2I1 DYNLT2B DYRK1A DYSF DZIP1L E2F2 E2F5 ECD ECH1 ECT2 EDA2R EDEM3 EDIL3 EDN1 EDNRA EEA1 EEIG1 EFEMP1 EFNB3 EFR3A EGFL7 EGLN3 EGR1 EGR2 EHD1 EI24 EID2 EIF2B3 EIF3D EIF3J EIF4A2 EIF4E3 EIF4ENIF1 ELFN2 ELL2 ELOVL1 EMB EME2 EMILIN2 EMP1 EMP2 EN2 ENC1 ENG ENGASE ENHO ENTR1 EP300 EPAS1 EPB41L1 EPHA10 EPHA3 EPHA4 EPHA5 EPHB2 EPHB3 EPM2AIP1 EPS8L2 ERBB2 ERBB3 ERBB4 ERCC1 ERG ERG28 ERICH1 ERMARD ERP29 ERRFI1 ESYT2 ETFBKMT ETS1 ETS2 ETV5 ETV6 EVA1A EXOC3 EXOSC2 EXOSC3 EXTL3 EYA2 EZH2 F11R F2RL2 F3 F8 FADS1 FADS2 FADS3 FAF2 FAHD2A FAIM FAM107B FAM149B1 FAM162A FAM171A1 FAM171A2 FAM43A FANCG FAP FASTK FASTKD5 FAT1 FBN1 FBN2 FBXL16 FBXL17 FBXL7 FBXO16 FBXO25 FBXO44 FBXO7 FBXW11 FBXW5 FBXW7 FCSK FDFT1 FEM1B FEN1 FERMT2 FGF5 FGFBP3 FGFR1 FGFR4 FHIP2B FHL2 FIBCD1 FIGN FKBP10 FKBP11 FKBP1A FKRP FLNC FLRT3 FMNL2 FN1 FNDC3B FOLR1 FOSL2 FOXC1 FOXD1 FOXF2 FOXP1 FOXRED1 FOXS1 FPGS FRG1 FRMD4A FRMD5 FRMD6 FRMPD4 FUCA1 FUCA2 FURIN FXYD6 FYRD1 FZD3 FZD8 FZR1 GAB2 GABBR1 GABRA5 GABRB3 GABRG1 GABRG3 GADD45A GADD45B GAGE1 GAL3ST1 GALE GALM GALNT11 GALNT13 GALNT17 GALNT2 GALNT5 GARRE1 GAS2L1 GASK1B GATA4 GATAD1 GCNT1 GDAP1 GDF15 GDF7 GET1 GET4 GFM1 GFOD2 GGA3 GIGYF1 GIGYF2 GINS2 GJA1 GJB3 GLCE GLE1 GLIPR1 GLP2R GLRX GLS GNB4 GNE GNG11 GNG4 GNGT1 GOLGA2 GOLGA8B GOLIM4 GOLT1A GON7 GOPC GPAT3 GPC2 GPC3 GPER1 GPHN GPNMB GPR155 GPR156 GPR158 GPR162 GPR19 GPR20 GPR27 GPR39 GPR87 GPSM1 GRAMD1C GRAMD4 GREB1L GRID2 GRIN2A GRIP2 GRK6 GRN GSTO2 GTF2H3 GTPBP3 GTSE1 GUCY1A2 GUSB H1-0 H1-1 H1-2 H2AC6 H2BC11 H2BC12 H2BC21 H2BC5 H3-3B H3C10 H3C4 HACD3 HCFC1R1 HCST HDAC11 HDAC4 HDAC5 HDLBP HECTD4 HECW2 HERC2 HERC3 HES1 HHIP HIF3A HIGD2A HILPDA HINT2 HIP1 HIPK2 HJURP HMGB1 HMGCR HMGCS1 HMGN1 HMGXB3 HMMR HMOX1 HNMT HNRNPA1L3 HNRNPAB HNRNPF HNRNPH3 HOMER3 HOXA1 HOXA11 HOXA13 HOXA4 HOXA5 HOXB2 HOXC13 HOXC6 HOXC8 HOXD10 HOXD9 HPS4 HPSE HRH2 HS3ST3A1 HSBP1 HSD17B1 HSD17B3 HSPA14 HSPA1A HSPB2 HSPBAP1 HSPG2 HTR2A HTR3A HUNK HYAL3 HYLS1 HYPK ICAM3 ICE1 ID3 IDH1 IDI1 IER3 IFI27 IFI27L1 IFI44L IFIT3 IFITM2 IFRD1 IFT56 IFT80 IGFBP5 IGFBP7 IGFL3 IGLON5 IGSF10 IKBIP IL13RA2 IL17RD IL1RAP IL2RB IL31RA IL6R IL7R IMPA1 IMPDH1 INHBA INPP1 INPP5B INTS10 INTS14 IPMK IQCB1 IQGAP3 IRF2BPL IRX4 ISCU ISOC1 ITGA11 ITGA4 ITGAV ITGAX ITGB3 ITGB4 ITIH5 ITPRID2 IVNS1ABP JAG1 JAKMIP2 JAM2 JAM3 JAZF1 JCAD JDP2 JKAMP JMJD8 JPH1 JPH2 JUNB KAT6B KATNIP KAZALD1 KBTBD11 KCNB1 KCNB2 KCND1 KCND3 KCNH2 KCNJ3 KCNK1 KCNK10 KCNK6 KCNN2 KCNN4 KCNQ3 KCTD12 KCTD17 KCTD7 KCTD8 KDELR3 KDM2B KHDRBS3 KIAA0930 KIAA1143 KIAA1191 KIAA1210 KIAA1217 KIAA1549 KIAA1549L KIF13B KIF16B KIF17 KIF24 KIFBP KLC3 KLF10 KLHDC7A KLHDC8B KLK6 KLLN KLRG1 KMT2C KMT2E KNDC1 KPTN KRCC1 KRIT1 KRT17 KRT222 KRT81 KYAT1 L3MBTL4 LACC1 LACTB2 LAMA1 LAMA4 LAMA5 LAMB2 LAMB3 LAMC2 LARP6 LAT LAT2 LAYN LCAT LDLRAD3 LEFTY1 LEFTY2 LEMD1 LENG1 LGR4 LGR5 LIF LIG1 LIMA1 LIMD2 LIMK1 LIN7A LIN9 LINGO2 LIX1L LLGL1 LLGL2 LMAN2 LMBR1 LMCD1 LMF1 LMO7 LNX1 LOXL4 LPIN2 LPL LPP LRIG3 LRMDA LRP10 LRP11 LRP6 LRRC1 LRRC15 LRRC3 LRRC57 LRRC58 LRRC8A LRRFIP1 LRRN1 LSM14A LSMEM1 LTBP1 LTBP3 LTBR LUC7L LUM LY6H M6PR MACROH2A2 MAF MAF1 MAGEC1 MAGEF1 MAGEL2 MAL2 MAMDC2 MAML1 MAN1A1 MAN1B1 MANEAL MANF MAP2 MAP2K1 MAP2K6 MAP3K1 MAP3K7CL MAP3K8 MAP7 MAPK8 MAPK9 MAPKAPK3 MARCHF4 MARCHF6 MARCHF8 MARK4 MARVELD1 MAT2B MATN2 MB MBD3L2B MBNL3 MBP MCF2L2 MCM10 MCM3AP MCM8 MCPH1 MCRIP1 MCTP2 MDGA1 MDH1 MDK MECR MED12L MED22 MED25 MEGF11 MELK MEPCE MET METRN METTL26 MEX3B MFAP4 MFAP5 MFHAS1 MFSD1 MFSD12 MGAT4B MGLL MGME1 MINDY3 MIS18A MIX23 MKKS MKLN1 MLLT10 MLXIP MMACHC MMP15 MMP16 MMP2 MMP3 MMP9 MN1 MOCOS MORC3 MORF4L1 MOSPD1 MOXD1 MPHOSPH9 MPP2 MPP3 MPP7 MPPE1 MPST MRAS MRC2 MRPL10 MRPL33 MRPL41 MRPS2 MRPS6 MRTFA MSANTD2 MSL2 MSLN MSMO1 MSRB2 MSX2 MT1E MT2A MTAP MTARC1 MTARC2 MTCL1 MTFMT MTMR3 MTNAP1 MTRR MTSS1 MTSS2 MUC1 MUC15 MVD MX1 MXD3 MYADM MYBL1 MYCN MYEOV MYH14 MYH15 MYH9 MYL2 MYLK MYO10 MYO18B MYO3A MYOCD MYOM3 MYORG MYRF MYRIP MZT2A N4BP2 NBEAL2 NBPF9 NCAM1 NCAPD3 NCAPH2 NCEH1 NCF2 NCKAP5 NCOA5 NCOR1 NCR3LG1 NDUFA10 NDUFA5 NDUFB5 NDUFS2 NDUFV2 NDUFV3 NEBL NECTIN4 NEDD1 NEDD9 NEK10 NELFB NETO1 NEU3 NEXMIF NF2 NFATC2 NFATC2IP NFE2L1 NFKBIL1 NFKBIZ NFRKB NFYA NHP2 NIBAN2 NINJ1 NIPA1 NIPAL3 NIPAL4 NIT2 NKTR NME4 NME6 NMT2 NOD2 NOG NOL11 NOM1 NOMO1 NOS1 NOS1AP NOVA1 NOVA2 NOX4 NPAS2 NPDC1 NPFFR1 NPM1 NPPB NPTN NPTXR NR1H2 NR2F2 NR2F6 NRG1 NRG4 NRGN NRP1 NRSN2 NSMF NSUN2 NT5DC1 NTM NTN4 NTRK2 NTRK3 NUAK1 NUB1 NUBP1 NUDCD2 NUDT10 NUDT11 NUDT16 NUDT2 NUDT22 NUDT4 NUDT5 NUP188 NUP50 NUS1 ODF2 OGA OLFM1 OLFM2 ONECUT3 OPA1 OPTN OST4 OTULINL P4HA1 PABIR2 PABPC4L PALLD PAMR1 PANK3 PAPPA PAQR7 PARD6G PARP14 PARP3 PARP9 PARVG PATJ PAX2 PAXIP1 PAXX PBK PBLD PCBP4 PCCB PCDH18 PCDH7 PCDHA10 PCDHB10 PCDHB16 PCDHB2 PCDHB5 PCDHB9 PCDHGA10 PCDHGA4 PCDHGA5 PCDHGA6 PCLAF PCLO PCNX2 PCOLCE PCSK1N PCSK2 PCSK5 PCSK7 PDCD10 PDE10A PDE1C PDE2A PDE4B PDE5A PDE6A PDE6D PDE9A PDGFB PDGFC PDHB PDIA5 PDK1 PDLIM1 PDLIM2 PDLIM7 PDSS1 PDZD7 PDZRN3 PEA15 PEAR1 PEG10 PEG3 PELI1 PER2 PERP PES1 PEX1 PFN1 PFN2 PGAP6 PGPEP1 PHACTR2 PHETA1 PHF11 PHF21B PHF5A PHLDA1 PHLDA3 PHLDB2 PHPT1 PHYH PIERCE1 PIGF PIGO PIK3IP1 PILRB PIM1 PIM3 PIP4K2A PITPNC1 PITPNM2 PKD1L2 PKN3 PKP3 PLA2R1 PLAC8 PLAGL1 PLAUR PLEKHA1 PLEKHA5 PLEKHA7 PLEKHG1 PLEKHG5 PLEKHH2 PLEKHH3 PLEKHN1 PLK3 PLLP PLOD3 PLP1 PLPP3 PLPP7 PLXNC1 PMEPA1 PMM1 PMP22 PNKD PNMA2 PNPLA3 PODXL PODXL2 POFUT4 POLD1 POLDIP3 POLH POLQ POM121C POP4 POTEC POTED POU3F2 POU3F3 PPARG PPIB PPM1E PPM1J PPP1CC PPP1R13L PPP1R2 PPP1R26 PPP1R35 PPP1R7 PPP1R9A PPP2R1A PPP2R2A PPP2R3A PPP2R5B PPP3CA PPP3CB PPP4R1 PPP4R2 PRAG1 PRAME PRDM1 PRDM10 PRELID1 PRICKLE2 PRKAG2 PRKAR1A PRKCA PRKCE PRKCI PRKD1 PRKRIP1 PRMT1 PRNP PROSER2 PRPF18 PRPF31 PRR14L PRR16 PRRT3 PRRX1 PRSS8 PRTFDC1 PRUNE2 PSD3 PSENEN PSG4 PSG9 PSMB9 PSMC4 PSMD12 PSMF1 PSMG1 PTCD1 PTGFR PTGIR PTGS2 PTHLH PTK2B PTPN11 PTPRA PTPRB PTPRE PTPRG PTPRK PTPRM PTPRN2 PTPRR PTTG1IP PWWP2A QPCTL QTRT2 R3HDML RAB11A RAB11FIP4 RAB12 RAB1A RAB31 RAB3B RAB3IL1 RAB6B RABAC1 RABGEF1 RABL2B RABL6 RAC2 RAD52 RALBP1 RALGDS RANBP6 RAP1GAP2 RAPGEF1 RASA2 RASGEF1A RASGRF1 RASL10B RASL11B RASSF2 RBBP9 RBFA RBFOX3 RBM23 RBM28 RBM3 RBM33 RBP1 RBX1 RCAN1 RCC1L RCC2 RCN1 RCN3 RDH10 RDH13 RECK REEP3 REEP5 REEP6 REPIN1 RER1 RET REXO4 RFC4 RGS16 RGS17 RGS7 RGS7BP RHBDL2 RHBDL3 RHEB RHEX RHOBTB2 RHOBTB3 RIN1 RIPOR2 RMND5B RNF130 RNF145 RNF157 RNF170 RNF182 RNF217 RNF24 RNF38 RNF44 ROBO2 ROR1 RORA RPL12 RPL13 RPL6 RPP38 RPS19BP1 RPUSD4 RRAS RSPO3 RSPO4 RSRC1 RSU1 RTCB RTKN2 RTL5 RTL6 RTN3 RTN4R RUFY1 RUNX3 S100A4 SACK1H SAE1 SAMD10 SAMD14 SAMD5 SAMD8 SAMD9L SAYSD1 SBDS SBF1 SC5D SCARA3 SCN2A SCN2B SCN9A SCNN1A SDC2 SDC4 SDHA SDK2 SEC22A SEC24C SEC61A2 SEC62 SEL1L3 SELENBP1 SELENOM SELENOS SEMA3B SEMA3C SEMA3D SEMA3E SEPHS1 SERINC2 SERPINE1 SERPINE2 SERPINF1 SERPING1 SESN1 SESN2 SET SF3A1 SF3B4 SFRP1 SFXN1 SGCB SGK1 SGPL1 SH2B2 SH2D5 SH3BP4 SH3D19 SH3GL2 SH3PXD2B SH3RF1 SH3RF2 SH3TC1 SH3TC2 SHB SHISA2 SHISA6 SHISA9 SHISAL1 SHOC1 SHOX2 SHQ1 SHTN1 SIAE SIM2 SIPA1L3 SIRAL1 SIRPA SIRT1 SKIL SLAMF7 SLC12A7 SLC12A9 SLC13A3 SLC14A1 SLC16A12 SLC16A2 SLC16A7 SLC16A9 SLC19A1 SLC24A1 SLC24A3 SLC25A1 SLC25A17 SLC25A27 SLC25A36 SLC25A43 SLC26A11 SLC26A6 SLC27A3 SLC27A6 SLC2A12 SLC2A6 SLC2A8 SLC32A1 SLC35A1 SLC35B4 SLC35F1 SLC35F3 SLC37A1 SLC39A10 SLC39A4 SLC41A3 SLC44A3 SLC46A1 SLC47A1 SLC4A2 SLC4A3 SLC4A4 SLC52A3 SLC5A3 SLC67A1 SLC6A6 SLC7A2 SLC7A5 SLC7A7 SLC8B1 SLC9A1 SLC9A2 SLCO1B3 SLCO2A1 SLCO4A1 SLCO4C1 SLCO5A1 SLIT3 SLITRK3 SLITRK4 SLITRK6 SLU7 SLX9 SMAD9 SMARCA1 SMARCD3 SMC4 SMCO2 SMDT1 SMIM10 SMIM10L1 SMIM10L2B SMIM26 SMO SMOC1 SMPD1 SMPDL3B SMTN SNCAIP SNRNP25 SNRPB2 SNRPD2 SNRPD3 SNU13 SNURF SNX10 SNX19 SNX22 SOBP SOCS1 SOCS3 SOD3 SORBS3 SORCS1 SORCS2 SOSTDC1 SOX5 SOX8 SOX9 SPA17 SPAG7 SPANXB1 SPCS2 SPDL1 SPECC1 SPEG SPG21 SPMIP4 SPRY2 SPSB1 SPSB4 SPTB SPTBN2 SPX SQLE SRD5A1 SREBF2 SRF SRP9 SRPRA SSH3 SSTR2 ST13 ST6GAL1 ST8SIA1 STAC STARD9 STAT6 STC1 STING1 STK10 STK25 STK35 STMN2 STOX2 STRA6 STT3A STX11 STX3 STXBP1 STXBP3 STXBP6 STYK1 SUCLG2 SULT1A1 SUN2 SUPT3H SURF1 SURF2 SURF6 SUV39H2 SYBU SYCP2 SYNDIG1 SYNE1 SYNGR1 SYNPO SYP SYT1 SYT12 SYT16 SYT4 SYTL1 SYTL2 SYTL3 SYTL4 TACC2 TAF1D TAFA5 TAGLN TAPBPL TBC1D12 TBC1D22A TBCB TBL1XR1 TCAP TCF20 TCF4 TCIM TDRP TECR TEK TENT4A TFAM TFDP2 TFEC TFF2 TFPI TFPI2 TFR2 TFRC TGFA TGFBI TGM1 TGM2 THAP12 THBS1 THEM6 THG1L THOC1 THOC3 THOC5 THOC6 THRB THYN1 TIAM2 TIMMDC1 TIPIN TJP3 TK2 TLL1 TLR1 TLR3 TLR4 TLR6 TM2D3 TM4SF18 TM9SF2 TMBIM1 TMC5 TMED7 TMED9 TMEM100 TMEM120B TMEM132E TMEM139 TMEM140 TMEM141 TMEM17 TMEM170B TMEM176A TMEM176B TMEM184A TMEM184B TMEM185A TMEM200A TMEM200B TMEM203 TMEM205 TMEM218 TMEM230 TMEM25 TMEM250 TMEM35A TMEM42 TMEM50A TMEM52B TMEM54 TMEM65 TMEM70 TMEM87A TMPRSS3 TMSB15A TMSB4X TMT1A TMUB1 TMX1 TMX4 TNC TNFAIP6 TNFRSF11B TNFRSF12A TNFRSF14 TNFRSF1A TNFRSF8 TNKS TNNT2 TNPO2 TNS2 TNS3 TOB2 TOMM22 TOMM40 TOPBP1 TOR4A TOX TOX3 TPCN1 TPD52L1 TPM1 TPM2 TPRG1L TPRN TPST2 TRABD2A TRAF7 TRAPPC6A TRAPPC9 TRDMT1 TRIB2 TRIM16 TRIM22 TRIM28 TRIM35 TRIM38 TRIM44 TRIM56 TRIM59 TRIM6 TRIML2 TRIO TRIP13 TRIP6 TRMT6 TRNP1 TRPA1 TRPM2 TSC1 TSC22D1 TSEN34 TSHZ3 TSPAN10 TSPAN11 TSPAN13 TSPAN2 TSPAN4 TSPYL2 TST TSTD1 TTC23 TTC3 TTC39B TTF1 TTLL12 TTYH1 TTYH2 TUBA1A TUBA4A TUBB4B TUBB6 TUBGCP5 TWIST2 TXN2 TXNIP TXNL4A TXNRD1 UACA UBA2 UBA3 UBE2D1 UBE2F UBE2G2 UBE2H UBE2I UBE3C UBLCP1 UBN2 UBTD2 UCK1 UCN UGDH UHRF1 UPF2 UPP1 UQCC4 UQCR10 UQCRFS1 URGCP URI1 URM1 UROD USF3 USH1C USP16 USP2 USP40 USP49 USP6NL UST UTRN VAMP8 VASP VAV2 VCAN VCP VDAC2 VEGFA VGF VIPR1 VPS26A VPS26B VPS26C VPS8 VSTM4 WDR27 WDR4 WDR5 WDR83OS WFDC2 WIPF3 WIPI1 WNT11 XAGE5 XBP1 XIRP1 XPO6 XRCC1 XRCC2 XRCC6 XRN1 XXYLT1 XYLT1 YAF2 YPEL3 YY1AP1 ZBED11 ZBED2 ZBED8 ZBTB20 ZBTB34 ZBTB37 ZBTB38 ZBTB43 ZBTB44 ZC3H7B ZCCHC14 ZCCHC24 ZCCHC3 ZCRB1 ZDHHC12 ZDHHC22 ZDHHC23 ZEB1 ZFAND4 ZFP14 ZFP41 ZFP64 ZFP82 ZFYVE27 ZHX3 ZKSCAN1 ZMIZ1 ZMYND19 ZNF107 ZNF112 ZNF121 ZNF134 ZNF141 ZNF146 ZNF175 ZNF181 ZNF22 ZNF226 ZNF227 ZNF230 ZNF235 ZNF248 ZNF264 ZNF273 ZNF28 ZNF280A ZNF280B ZNF282 ZNF283 ZNF311 ZNF33A ZNF346 ZNF362 ZNF365 ZNF37A ZNF385D ZNF395 ZNF420 ZNF426 ZNF439 ZNF440 ZNF461 ZNF467 ZNF503 ZNF521 ZNF548 ZNF580 ZNF597 ZNF607 ZNF654 ZNF655 ZNF662 ZNF675 ZNF678 ZNF680 ZNF701 ZNF746 ZNF775 ZNF777 ZNF786 ZNF800 ZNF839 ZNF860 ZNF91 ZNRF2 ZSCAN9 ZWILCH ZWINT ZXDB ZXDC

Column: elife-70726-supp2.xlsx-DE_-_U2OS_CPT_v_DMSO-Gene_name
Caption: HEK293T cell samples that we used for our MS/MS analysis (Figure 2—figure supplement 1A, **Supplementary file 2**)  RNA-sequencing differential expression analyses
Genes (1764): A4GALT AAAS AARD ABAT ABCA12 ABCA13 ABCA3 ABCA4 ABCB4 ABCB5 ABCC9 ABCG1 ABL2 ABTB2 ACAN ACAP1 ACBD7 ACHE ACP7 ACSL4 ACSL5 ACSM3 ACSS2 ACTA2 ACTBL2 ACVR2B ACYP2 ADAM11 ADAM12 ADAM22 ADAMTS1 ADAMTS10 ADAMTS12 ADAMTS5 ADAMTS8 ADAMTSL2 ADAMTSL3 ADCY2 ADGRE1 ADGRF4 ADGRG4 ADGRL3 ADGRL4 ADGRV1 ADM5 ADORA2B ADPRHL1 ADTRP AFAP1 AFAP1L2 AFF2 AFP AGAP2 AGBL3 AGBL4 AGER AIF1L AK4 AKR1B10 AKR1C3 AKR1D1 ALDH16A1 ALDH1A3 ALKBH1 ALKBH6 ALOX5 ALOXE3 ALPL ALS2CL AMIGO2 AMN1 AMOT AMTN ANG ANGPT1 ANK1 ANKH ANKLE1 ANKRA2 ANKRD1 ANKRD13A ANKRD2 ANKRD30B ANKRD37 ANKUB1 ANO2 ANP32A ANP32E ANTXR2 ANXA4 ANXA8L1 AOX1 AP4M1 APC2 APCDD1L APLF APLP1 APOBEC3C APOBEC3D APOBEC3H APOE APOL1 APOL2 APOL3 APOLD1 AQP3 AR ARC AREG ARF6 ARHGAP22 ARHGAP27 ARHGAP28 ARHGAP29 ARHGAP30 ARHGAP35 ARHGAP45 ARHGEF39 ARL14 ARL2 ARL6IP6 ARNT2 ARRDC3 ARRDC4 ARSA ARSD ARSJ ART5 ARVCF ASB13 ASCC3 ASGR1 ASPHD1 ASTN1 ATF3 ATG16L2 ATG4A ATOSB ATP13A3 ATP1A2 ATP1B2 ATP6AP2 ATP6V0A1 ATP6V0A4 ATP6V0D1 ATP8A1 ATP8A2 ATP8B1 ATRNL1 AVIL B3GALT5 B3GNT4 B4GALNT1 B4GALNT4 BACH2 BAIAP2 BAIAP2L2 BANK1 BBS7 BCAT1 BCL10 BCL2L1 BCL2L11 BDKRB1 BDNF BEAN1 BEND5 BEST3 BFSP1 BHLHE41 BICRAL BIRC3 BIRC5 BIRC7 BLCAP BLNK BLOC1S2 BLZF1 BMF BMP4 BMP6 BMPR1A BOC BPHL BST2 BTBD10 BTBD19 BTBD3 BTD BTG2 BTN3A2 BUB1B C11orf96 C17orf58 C19orf38 C19orf81 C1GALT1 C1QTNF12 C1QTNF3 C1S C1orf116 C3 C3AR1 C3orf52 C4BPB C6orf132 C6orf15 C7 CA11 CA8 CACFD1 CADM2 CALCOCO1 CALHM5 CALML4 CAMK4 CAPN2 CARD11 CARHSP1 CASP1 CASP10 CATSPER1 CATSPERG CATSPERQ CAV1 CAV2 CAVIN1 CAVIN2 CBX2 CBX8 CCDC106 CCDC148 CCDC167 CCDC175 CCDC34 CCDC62 CCDC63 CCDC7 CCDC8 CCDC90B CCKAR CCKBR CCL20 CCL3L3 CCL4 CCM2L CCN1 CCND2 CCRL2 CD163L1 CD200 CD22 CD274 CD33 CD34 CD3D CD44 CD68 CD70 CD82 CDA CDC20 CDC25B CDC42BPG CDC42EP5 CDCA7 CDCA7L CDH1 CDH10 CDH12 CDH13 CDH6 CDIP1 CDK15 CDK18 CDKN1A CDKN1B CDKN1C CDKN2C CDKN3 CDON CDR2L CEACAM1 CEACAM19 CELSR2 CENATAC CENPA CENPH CENPT CEP85L CERS1 CERS5 CES2 CFAP251 CFAP418 CFAP58 CFAP70 CFHR3 CHGA CHI3L1 CHI3L2 CHPF CHPF2 CHRAC1 CHRNB4 CHST11 CHST3 CHST6 CITED1 CITED2 CLDN1 CLEC2A CLEC7A CLIC2 CLIC3 CLMP CLSTN3 CLTB CLTRN CLVS2 CMBL CMPK2 CMTM8 CNBD2 CNIH3 CNN1 CNTLN CNTN3 CNTRL COBLL1 COL12A1 COL13A1 COL14A1 COL17A1 COL18A1 COL26A1 COL27A1 COL3A1 COL4A1 COL4A5 COL5A3 COLEC12 COLGALT2 COPZ2 CORO1C COXFA4L3 CPA4 CPEB2 CPEB4 CPED1 CPNE4 CPNE8 CPVL CRABP2 CRACDL CREB3L4 CREB5 CREG2 CRIM1 CRISPLD1 CRISPLD2 CROCC CRTC1 CRYAB CRYBA4 CRYBB1 CRYBG1 CRYBG2 CRYL1 CSF1 CSMD3 CSPG4 CSRNP3 CSRP3 CSTA CTAGE1 CTDSP1 CTDSP2 CTIF CTNND2 CTPS1 CTSS CTSV CTTN CUTC CX3CL1 CXCL12 CXCL14 CXCR2 CXXC4 CXXC5 CYB5R1 CYFIP2 CYGB CYLC1 CYLD CYP1A1 CYP24A1 CYP4F22 CYS1 CYYR1 DACH1 DACT3 DAG1 DAGLB DAW1 DBP DCAF17 DCDC1 DCHS1 DCLK1 DCLK3 DDAH1 DDB2 DDIT4 DDO DEK DENND2C DEPDC1B DEPTOR DGKA DGKD DGKI DGKK DGKQ DHFR DHPS DHRS1 DHRS2 DHRS3 DHRS7 DHRS9 DIO2 DIP2C DKK2 DLC1 DLGAP5 DMC1 DMRTA1 DNAI3 DOCK2 DOCK3 DOCK8 DOK6 DPP10 DPY19L2 DPYSL3 DPYSL4 DRAM1 DRAXIN DRC8 DRD1 DSP DUSP1 DUSP10 DUSP11 DUSP14 DUSP3 DUSP5 DUSP9 DUT DYNC1I1 DYNC2I2 DYNLT2B DYRK3 DYSF E2F1 E2F2 E2F5 E2F8 EBI3 ECM1 EDA2R EDEM2 EDIL3 EDN3 EEA1 EFNB1 EFNB3 EFR3B EGFR EHD1 EHF EIF4E3 ELAPOR1 ELFN2 ELL2 ELMOD1 ENC1 ENHO ENOX2 ENPP1 ENPP2 EOGT EPAS1 EPG5 EPHA2 EPHA4 EPHA5 EPHB1 EPN3 EPS8L2 ERBB3 ERC2 ERF ERG ESM1 ETS2 ETV1 ETV2 ETV6 EYA1 F2RL2 F5 FADS3 FAM110A FAM110D FAM111B FAM117B FAM131A FAM131B FAM133A FAM13A FAM153A FAM222A FAM78B FANCC FANK1 FAP FAS FAT2 FBLN7 FBN1 FBXL7 FBXW7 FCHO1 FCHSD1 FCRL5 FCRLA FCRLB FDXR FEZ1 FGF1 FGF13 FGF5 FGF9 FHIT FHL2 FHL3 FLNC FLRT1 FLRT2 FLRT3 FLT4 FLYWCH1 FNDC1 FOLH1 FOLR1 FOS FOSL1 FOXC1 FOXG1 FOXO6 FOXP1 FOXS1 FRAT1 FREM2 FRK FRMD4A FRMD6 FSIP1 FSIP2 FUCA1 FUT9 FXYD6 FZD10 FZD2 FZD7 GAB2 GABBR2 GABRA1 GABRA5 GABRB2 GADD45A GALNT17 GALNT18 GALNT2 GALNT5 GAP43 GARNL3 GASK1A GBP3 GCNT1 GCNT2 GDF11 GDF15 GDPD5 GEM GFRA1 GGT1 GINS2 GJA1 GJB3 GLI1 GLIPR1 GLIS2 GLP2R GLRB GMEB1 GNG2 GNG4 GNG7 GNGT2 GOLGA8B GP6 GPC3 GPER1 GPM6B GPNMB GPR146 GPR155 GPR161 GPR162 GPR19 GPR27 GPR37 GPR4 GPR55 GPR87 GPRASP3 GPRC5A GPRC5B GPRIN3 GPSM2 GPX7 GRB7 GREB1 GRHL3 GRID2 GRIN2A GRIN2C GRIP2 GSDMA GSG1 GUCY1A2 GUCY1B1 GULP1 H1-0 H1-1 H1-10 H1-2 H1-4 H2AC14 H2AC20 H2AC21 H2AC6 H2AX H2AZ2 H2BC11 H2BC12 H2BC5 H3-3B H4C3 H4C8 HAP1 HAPLN1 HAS2 HAUS4 HBE1 HBEGF HCFC1R1 HCLS1 HCN4 HDAC10 HDAC5 HDAC9 HEPHL1 HES6 HHIP HIRIP3 HKDC1 HLF HMGB1 HMGB3 HMGCS1 HMGCS2 HMGN5 HMOX2 HNRNPA0 HOXA4 HOXA7 HOXA9 HOXC11 HOXC4 HR HS3ST4 HSD11B2 HSPA12A HSPB8 HTR2A HYDIN ID2 IER3 IER5L IFFO1 IFFO2 IFI44L IFIT1 IFIT2 IFIT3 IGDCC4 IGF2BP1 IGFBP5 IGLON5 IGSF10 IGSF9 IKBIP IKZF2 IL11 IL13RA2 IL15RA IL1RAP IL1RAPL1 IL22RA1 IL31RA IL32 IL6R IL7R IMPA2 ING1 INHBA INHBE INKA2 INPP1 INPP5D IQANK1 IRAG2 IRF2BPL ISG20 ITGA11 ITGA2 ITGA6 ITGA9 ITGAX ITGB2 ITGB3 ITGB8 ITGBL1 ITIH5 ITM2A ITPKB ITPRID1 JAG1 JAKMIP2 JCAD JMJD8 JMY JPH4 JUNB KANK3 KANK4 KANSL1L KAT5 KAT8 KATNBL1 KAZALD1 KBTBD11 KBTBD7 KCNB1 KCNG1 KCNH2 KCNH6 KCNH8 KCNIP3 KCNJ11 KCNJ4 KCNK10 KCNK3 KCNK6 KCNMA1 KCNN2 KCNQ3 KCNQ5 KCTD11 KCTD12 KCTD14 KCTD8 KDM4B KDM4D KHDC1L KIAA0319 KIAA1210 KIF11 KIF15 KIF17 KIF18B KIF20A KIF22 KIF26B KIRREL2 KISS1 KITLG KLF12 KLF6 KLHDC7A KLHL21 KLHL42 KLK7 KLLN KNTC1 KRT14 KRT15 KRT17 KRT20 KRT33B KRT34 KRT81 KYNU L3HYPDH LACC1 LAMA3 LAMA4 LAMB3 LAMC2 LAMP3 LAPTM5 LAT LAT2 LAYN LBH LCE1B LCE1E LCE5A LCORL LCP1 LDAF1 LDLRAD4 LEFTY1 LEFTY2 LEMD1 LETM2 LGR5 LHFPL5 LHX1 LHX4 LHX5 LIF LIMA1 LIMCH1 LIN52 LIPE LIPH LLGL2 LMCD1 LMNB1 LMO3 LNP1 LPAR2 LPIN3 LPL LPXN LRIG1 LRIG3 LRMDA LRP1 LRRC23 LRRC75A LRRC8E LRRIQ1 LRRTM4 LRTOMT LSAMP LSM2 LSM6 LUM LURAP1L LY96 MACROD2 MAFF MAFK MAGEL2 MALT1 MAMDC2 MAML2 MAML3 MAN1A1 MANEA MANSC4 MAP1A MAP2 MAP2K3 MAP2K6 MAP3K14 MAP3K7CL MAPT MARCHF11 MARCHF3 MARCHF4 MARCKSL1 MARCO MAST4 MAT1A MBD3 MBNL3 MCAM MCC MCM2 MCM5 MCM6 MCM7 MCRIP1 MDM2 MEAK7 MED12L MED30 MEGF11 MELTF MET METTL8 MEX3D MFAP5 MFGE8 MFSD1 MFSD6 MGAM MGAT5B MICAL2 MICALL1 MICALL2 MID1IP1 MIMS2 MITF MKI67 MKRN3 MKX MMP12 MMP19 MMP24 MMP3 MN1 MNS1 MOB3A MOB3B MOK MOSPD1 MOV10L1 MPZL2 MR1 MRPL48 MRPL54 MT1X MTAP MTSS1 MTURN MUC15 MUC19 MUTYH MXD1 MXD3 MYB MYC MYCL MYCN MYCT1 MYEOV MYH15 MYLIP MYLK MYO10 MYO16 MYO18B MYO3A MYO6 MYO7A MYO7B MYOCD MYOF MYOM3 N4BP2L1 NCAM1 NCAPH NCF2 NCKAP5 NDC80 NDUFAF6 NECTIN4 NEDD9 NEGR1 NEK10 NELL1 NEMP2 NEXMIF NEXN NFASC NFATC2 NFIA NFIB NFKBIE NFKBIZ NFYB NGFR NHLH2 NIBAN2 NIPAL1 NIPAL3 NIPAL4 NKD1 NLGN1 NLGN3 NLRP3 NME4 NME7 NOL4 NOS3 NOTUM NOVA2 NOXRED1 NPEPL1 NPL NPPB NPY1R NR1D1 NR1D2 NR1H3 NR1I2 NR3C2 NR4A2 NRDE2 NREP NRG1 NRG2 NRK NRP2 NRTN NSD2 NSUN7 NT5C NT5DC4 NTN1 NTN4 NTNG1 NTRK2 NTRK3 NUCKS1 NYAP2 OAT ODAPH OIP5 OLFML2A OLR1 ONECUT3 OPCML OPRK1 OPTN OR51B2 OR51B4 OSBPL10 OSBPL3 OSBPL7 OTOGL OXGR1 P3H2 PABPC1L PADI1 PAFAH1B3 PALM3 PANX2 PAPLN PAPPA PAQR4 PARD6G PARM1 PARP10 PARP3 PARPBP PARVG PC PCDH1 PCDH11X PCDH17 PCDH18 PCDH7 PCDHAC1 PCDHB10 PCDHB11 PCDHB12 PCDHB13 PCDHB16 PCDHB5 PCDHB9 PCDHGA1 PCDHGA10 PCDHGA6 PCIF1 PCNX2 PCOLCE2 PCSK2 PCSK5 PDCD1LG2 PDE1C PDE2A PDE3A PDE4B PDE4C PDE4D PDE6C PDGFB PDIA5 PDIK1L PDK4 PDLIM1 PDZD2 PDZD7 PDZRN3 PEA15 PEAR1 PEG10 PELI1 PELI2 PER2 PER3 PERP PFKFB4 PGM5 PGRMC1 PHACTR1 PHF19 PHF24 PHGDH PHKG1 PHLDA1 PHLDA2 PHLDA3 PHLDB3 PI15 PI3 PI4K2A PIDD1 PIEZO1 PIF1 PIK3CD PIM1 PIMREG PIR PKD1L2 PKDCC PKHD1 PKN1 PLA2G4C PLAC1 PLAC8 PLAGL1 PLB1 PLCE1 PLCXD1 PLEC PLEK2 PLEKHB1 PLEKHF1 PLEKHG4 PLEKHG7 PLEKHM1 PLEKHN1 PLK1 PLK3 PLLP PLP1 PLSCR4 PLXNC1 PMFBP1 PML PMP22 PNP PODNL1 POFUT4 POLD1 POLH POTEC POTED POU3F2 PPA2 PPARG PPARGC1A PPL PPM1J PPME1 PPP1R1A PPP1R1C PPP1R3C PPP1R9A PPP2R5B PPY PRDM1 PRDM16 PRELP PREX2 PRICKLE1 PRKAB2 PRKAG2 PRKCA PRND PROCR PROS1 PROX1 PRR16 PRR36 PRR7 PRR9 PRRX1 PRSS33 PRSS8 PRTG PSG4 PSG5 PSG9 PSRC1 PSTPIP2 PTCH1 PTCHD4 PTGIS PTMA PTMS PTOV1 PTP4A3 PTPN22 PTPN7 PTPRB PTPRM PTPRN2 PTPRR PXN PYHIN1 QSOX1 QTRT1 RAB11FIP4 RAB20 RAB42 RAB7B RAC2 RAD21 RAD23A RADIL RAET1L RALGPS1 RAPGEF3 RAPGEF5 RASGRF1 RASGRP1 RASL11B RASSF2 RASSF5 RBFOX3 RBKS RBM24 RBM47 RCAN2 RCE1 RCOR2 RDH10 RDH13 RDM1 REEP1 RELB RENBP REPIN1 RETSAT RFC4 RFESD RFTN1 RGCC RGL1 RGS16 RGS17 RGS4 RGS5 RHBDF2 RHBDL3 RHEBL1 RHEX RHOJ RIC3 RIMBP2 RIMKLA RIMS2 RIMS4 RIN1 RIOK3 RMI1 RMI2 RND3 RNF123 RNF130 RNF144B RNF217 RNF24 RNF43 RNF6 RNFT2 ROBO3 ROBO4 ROGDI ROPN1B ROR1 RP1 RP2 RPH3AL RPS6KA2 RPS6KA5 RRM2 RRM2B RRP12 RSPO3 RTBDN RTL5 RTL9 RTN1 RTN4R RUBCNL RUMY3 RYR2 S100A2 S100A3 S100A6 S1PR3 SAA1 SAA2 SACK1H SAMD11 SAMD4A SAMD5 SAMD9L SAPCD2 SAYSD1 SBK1 SCARB1 SCG2 SCG5 SCHIP1 SCN2A SCN3B SCN4B SCN8A SCUBE3 SDC1 SDC2 SDC4 SEMA3A SEMA3B SEMA3D SEMA3E SEMA4C SEMA4D SEMA6A SEMA6B SEMA7A SERPINB1 SERPINB5 SERPINB7 SERPINB8 SERPINE1 SERPINE2 SERPINF1 SERTAD4 SERTM1 SESN1 SESN2 SESN3 SESTD1 SFMBT2 SFN SFRP1 SFRP4 SGF29 SGK1 SGO2 SGSH SGSM1 SH2D5 SH3BP5 SH3RF2 SHISA2 SHISA3 SHISAL1 SHOC1 SHROOM2 SIGLEC14 SIRT2 SIRT4 SIX4 SIX5 SKIDA1 SLAIN1 SLAMF7 SLC12A4 SLC12A7 SLC12A8 SLC15A3 SLC16A12 SLC16A14 SLC22A15 SLC22A23 SLC22A4 SLC22A5 SLC24A4 SLC25A15 SLC25A41 SLC25A43 SLC25A45 SLC25A48 SLC26A7 SLC28A3 SLC2A12 SLC2A14 SLC31A2 SLC32A1 SLC33A2 SLC35E4 SLC35F1 SLC35G2 SLC37A1 SLC37A4 SLC43A3 SLC44A5 SLC46A1 SLC46A3 SLC4A11 SLC4A8 SLC52A1 SLC68A1 SLC6A13 SLC6A17 SLC6A9 SLC7A11 SLC7A3 SLC8A1 SLC9A1 SLCO1B1 SLCO1B3 SLCO4C1 SLFN5 SLIT1 SLITRK2 SLITRK3 SLITRK6 SLN SMAD6 SMOC1 SMPDL3B SNRNP35 SOAT2 SOBP SOCS1 SOCS3 SORBS1 SORCS3 SOSTDC1 SOX12 SOX18 SOX2 SOX4 SOX5 SOX6 SP110 SP140 SP6 SP8 SPA17 SPACA9 SPACDR SPAG1 SPAG17 SPAG4 SPANXB1 SPC25 SPHK1 SPINK13 SPINK5 SPINK6 SPNS1 SPOCD1 SPOCK1 SPOCK3 SPRY2 SPSB4 SREBF1 SRGAP1 SRGN SRPX2 SRRM3 SRSF12 SSBP2 SSC4D SSPN SSTR2 ST14 STARD13 STARD8 STC1 STING1 STK17A STK31 STMN2 STOM STON2 STPG1 STPG4 STRIP2 STXBP5L STXBP6 SUGCT SULF1 SULT1A2 SUMO3 SUN2 SUN3 SUV39H1 SYBU SYCP2L SYNC SYNE1 SYNE2 SYNGR4 SYP SYPL2 SYT3 SYT4 SYT5 SYT7 SYTL1 SYTL2 SYTL3 SYTL5 TAFA5 TAGLN TAL1 TAP1 TARS3 TAS2R14 TBC1D2 TBX5 TCEA3 TCF4 TCF7L2 TCHH TCIM TCP11L1 TCP11L2 TCTA TEDC2 TEF TEK TESC TET1 TFAP4 TFEC TFPI2 TG TGFB2 TGFB3 TGFBI THAP10 THBS4 THEM6 THOC6 THRA THRB THSD1 THSD4 TIGAR TIGD3 TIMELESS TIMP1 TJP2 TJP3 TLCD4 TLL1 TLL2 TLR3 TLR4 TM4SF19 TM7SF3 TMEM120B TMEM130 TMEM151B TMEM154 TMEM169 TMEM170B TMEM175 TMEM176A TMEM176B TMEM178B TMEM198 TMEM200C TMEM215 TMEM217 TMEM236 TMEM243 TMEM253 TMEM35A TMEM37 TMEM39B TMEM40 TMEM45A TMEM63B TMEM74 TMEM80 TMEM81 TMEM87B TMPRSS7 TMSB15A TMT1A TMTC1 TNFAIP1 TNFRSF10B TNFRSF11B TNFRSF14 TNFRSF9 TNFSF15 TNFSF4 TNFSF9 TNNT2 TOX TOX3 TP53INP1 TP53INP2 TP53TG3D TPM2 TPPP TPPP3 TRAF1 TRAF4 TRANK1 TRDMT1 TREM2 TRHDE TRIB1 TRIB2 TRIL TRIM13 TRIM22 TRIM35 TRIM49B TRIM58 TRIML2 TRIP6 TRNP1 TRPA1 TRPM6 TRPM8 TRPS1 TSC22D1 TSHZ1 TSLIG3C TSPAN1 TSPAN10 TSPAN11 TSPAN13 TSPAN5 TTC31 TTC9 TTN TTPA TTYH1 TTYH2 TUBA4A TUBB6 TUBGCP3 TUFT1 UAP1 UBALD2 UBOX5 UGT8 ULBP2 UNC13D UNC5B UPP1 USP18 USP20 VAMP8 VASH1 VASH2 VAT1L VCAN VEZF1 VGF VGLL3 VSIG10L VSTM1 VWCE VXN WDR76 WFDC2 WFDC3 WHR1 WIPI1 WNT11 WNT4 WNT5B WWC1 XAF1 XDH XKR3 XKR4 XRCC1 XYLT1 YBX3 YPEL1 ZBBX ZBED2 ZBED3 ZBTB38 ZBTB42 ZBTB47 ZBTB8B ZC3H12B ZDHHC22 ZDHHC9 ZFP37 ZHX3 ZMAT3 ZMAT4 ZMIZ1 ZNF114 ZNF117 ZNF180 ZNF280A ZNF283 ZNF296 ZNF341 ZNF362 ZNF367 ZNF385A ZNF385B ZNF395 ZNF404 ZNF429 ZNF467 ZNF469 ZNF503 ZNF511 ZNF521 ZNF530 ZNF563 ZNF583 ZNF608 ZNF618 ZNF628 ZNF665 ZNF667 ZNF687 ZNF688 ZNF697 ZNF699 ZNF703 ZNF746 ZNF774 ZNF775 ZNF784 ZNF804A ZNF841 ZNF883 ZSCAN16 ZSWIM4 ZSWIM6
